Source: Rummagene, which extracts columns of genes from supplementary tables. Genes are given as human symbols even where the study used another organism, and not in the table's order.

Genes (7): IL17A, IL2, IL5, IL4, IL15, IL3, IL18
Column: heartjnl-2022-321959supp007.pdf-3-IL-13

Genes (7): MIF, IL9, CXCL9, LIF, IL7, CXCL10, CCL7
Column: heartjnl-2022-321959supp007.pdf-4-IL-6

Genes (6): IL15, IL3, IL18, IL17A, IL4, IL2
Column: heartjnl-2022-321959supp007.pdf-9-IL-13

Genes (8): CXCL9, MIF, CCL7, IL6, IL7, CXCL10, LIF, IL9
Column: heartjnl-2022-321959supp007.pdf-10-IL-5

Paper: PMC10314054
